Paper: PMC7647703
Gene lists read by software from the paper's tables and supplementary files (Rummagene). Names were converted to human gene symbols, whatever the organism studied; row order is not kept.

Column: main.nxml--Gene
Caption: by RT-qPCR, and primers were designed against the coding region of the target gene (**Table 1**)  Primer sequences of genes and GAPDH geneHSD11B1CYP11A1CYP19A1CYP3A5GAPDH
Genes (5): CYP11A1, CYP19A1, CYP3A5, GAPDH, HSD11B1
